Gene lists read by software from the paper's tables and supplementary files (Rummagene). Names were converted to human gene symbols, whatever the organism studied; row order is not kept.

Genes (16): ALDH1B1 ALDH2 ALDH4A1 BCS1L COQ3 DLD FH IDH1 IDH3B MDH2 NARS2 NPEPPS OGDH PDHA1 PDHB PITRM1
Column: abc7288_Table_S2.xlsx-Sheet1-Unnamed_2; abc7288_Table_S1.xlsx-Verified_Hits-Unnamed_1
Caption: abc7288_Table_S2.xlsx

Paper: PMC7406381
